Paper: PMC13638756
Source: Rummagene, which extracts columns of genes from supplementary tables. Genes are given as human symbols even where the study used another organism, and not in the table's order.

Column: 11010_2026_5674_MOESM1_ESM.docx-0-Gene
Genes (26): AURKB PTGS1 NDC80 RAD51 XRCC6 TCEAL1 CDK1 BRCA1 BAX TEAD4 BUB1 BUB1B PRKDC HAS2 PTPA NEK2 BAK1 MRE11 CDX2 BCL2 TNFAIP6 BMP15 BUB3 POU5F1 PLK1 GAPDH
